Paper: PMC9712679
Source: Rummagene, which extracts columns of genes from supplementary tables. Genes are given as human symbols even where the study used another organism, and not in the table's order.

Column: 41467_2022_35188_MOESM5_ESM.xlsx-Supplementary_Data_S2-Supplementary_Data_2_PheWeb_results_for_genes_from_single-variant_and_gene-based_analyses
Caption: expressed in human TM and ciliary body19, as well as cardiac tissue (Supplementary Fig. **2**)  Supplementary Data 2
Genes (44): LCE1F, BOD1L1, SYNGR3, AAK1, DOK4, PLAU, ANGPTL7, CDCA8, EHMT1, DNTT, FOXD1, PPIF, VKORC1L1, ZNF598, SMG7, EVA1C, PPM1J, CDK11A, DACT3, DPF3, IFI27, ADSS2, ISY1-RAB43, RALYL, KIF21A, TEAD3, NFXL1, RHOC, TAF1B, PLK5, PTPRB, CFAP298-TCP10L, RPL10A, HLA-B, MYOC, HFM1, SOS2, LDB3, GUSB, UBN1, RPL26, ACAD10, ABI3BP, ADRB1

Column: 41467_2022_35188_MOESM4_ESM.xlsx-Supplementary_Data_S1-Supplementary_Data_1_PhenoScanner_results_for_genes_from_single-variant_and_gene-based_analyses
Caption: We identified **1**  Supplementary Data 1
Genes (31): LDB3, BOD1L1, DPF3, EHMT1, HLA-B, UBN1, FOXD1, AAK1, PTPRB, VKORC1L1, IFI27, CDK11A, DACT3, DNTT, RALYL, RHOC, TEAD3, TAF1B, SOS2, ISY1-RAB43, PPIF, ADSS2, HFM1, ACAD10, GUSB, NFXL1, ABI3BP, SMG7, KIF21A, MYOC, EVA1C

Column: 41467_2022_35188_MOESM1_ESM.docx-0-Gene
Caption: We identified **1**  Supplementary Information
Genes (25): KDM3A, ANGPTL7, EVA1C, SERPINB4, BOD1L1, PNPLA2, SOS2, TNFAIP2, ACAD10, RALYL, ANKRD31, RSAD2, PLK5, PCDHA13, ZNF879, RHBG, PLXNB2, FOXD1, ABCC12, PLAU, ODAD1, ZNF254, ABCA2, MYOC, TRIM59

Column: 41467_2022_35188_MOESM1_ESM.docx-2-Gene
Caption: We identified **1**  Supplementary Information
Genes (6): DPF3, HLA-B, CDK11A, ADSS2, PLK5, PLAU

Column: 41467_2022_Article_35188.nxml--P
Caption: of them not previously published, among which 11 were identified from white-only analysis and **2**  Genome-wide significant results for intraocular pressure from gene-based analysisPG/PP†/PM††MTORANGPTL7CDCA8MYOCSMG7NFXL1HLA-BMIR6891ADRB1KIF21APTPRBDOK4RPL26RAB4B-EGLN2HFM1RHOCPPM1JLCE1FTAF1BAAK1ABI3BPISY1-RAB43FOXD1RPL10ATEAD3VKORC1L1GUSBEHMT1DNTTSOS2IFI27SYNGR3ZNF598UBN1DACT3EVA1CCFAP298-TCP10L
Genes (11): PLK5, LDB3, DPF3, BOD1L1, RALYL, ACAD10, PLAU, ADSS2, PPIF, MYOC, HLA-B

Column: 41467_2022_Article_35188.nxml--Gene
Genes (35): LCE1F, DOK4, PTPRB, PPM1J, EVA1C, ZNF598, HLA-B, TAF1B, SOS2, UBN1, FOXD1, EHMT1, DACT3, MYOC, KIF21A, MTOR, RPL10A, ISY1-RAB43, GUSB, HFM1, TEAD3, RHOC, RPL26, SYNGR3, SMG7, NFXL1, ADRB1, DNTT, ABI3BP, CFAP298-TCP10L, AAK1, ANGPTL7, IFI27, VKORC1L1, CDCA8
